Paper: PMC11370009
Gene lists read by software from the paper's tables and supplementary files (Rummagene). Names were converted to human gene symbols, whatever the organism studied; row order is not kept.

Column: 13104_2024_6908_MOESM1_ESM.pdf-1-Protein
Genes (11): CSTF2, PCF11, CLP1, SYMPK, PABPN1, CPSF3, FABP4, CPSF4, CPSF7, CPSF1, CPSF2
